Paper: PMC12467896
Source: Rummagene, which extracts columns of genes from supplementary tables. Genes are given as human symbols even where the study used another organism, and not in the table's order.

Column: biology-14-01174.nxml-Table_2-Genes
Genes (6): CHEK1, CYP3A4, ERBB2, MET, PTK2, SYK
